Paper: PMC10689458
Source: Rummagene, which extracts columns of genes from supplementary tables. Genes are given as human symbols even where the study used another organism, and not in the table's order.

Column: 41598_2023_47721_MOESM1_ESM.docx-0-Name
Caption: to manufacturer’s instructions and primers were designed by Primerdesign Ltd. (Southampton, UK), see Table **S1**  Supplementary Information
Genes (17): C1QTNF5, BAX, NFE2L2, ACSL4, LPCAT3, GPX4, PPARA, ADIPOR1, SOD2, HSPA1B, SQSTM1, GCLM, PRKAA1, BCL2, BAK1, CDKN2A, PPARG
